Paper: PMC8327724
Source: Rummagene, which extracts columns of genes from supplementary tables. Genes are given as human symbols even where the study used another organism, and not in the table's order.

Column: 2020_248807_IZQUIERDO_SUPPL_TABLES4.xlsx-oncodriveMUTsummary-Unnamed_1
Genes (36): APC, ASXL1, BCOR, BRCA2, CD44, EXOSC10, EZH2, FCER1A, FIP1L1, FOXP1, GNAI3, IDH2, JAK2, KRAS, LIG4, MBD2, MSH6, NBN, NUP98, PAPOLA, PARN, PIK3CB, PSMC6, PSMD3, RUNX1, SF3B1, SMC3, SMPD1, SRSF2, STAG2, SUZ12, TET2, TOP2A, TP53, VAV3, WT1

Column: 2020_248807_IZQUIERDO_SUPPL_TABLES5.xlsx-List_of_mutations_MDS_sAMLphase-Unnamed_1; 2020_248807_IZQUIERDO_SUPPL_TABLES5.xlsx-List_of_mutations_MDS_sAMLphase-Unnamed_10
Genes (54): ABL1, ARID2, ASXL1, BCOR, BCORL1, BCR, CDH13, CDH23, CDK2, CEBPA, CSNK1A1, CUX1, DNMT3A, EGFR, ENG, EP300, ETV6, EZH2, FLT3, IDH1, IDH2, IKZF1, JAK2, KIT, KMT2A, KMT2D, KRAS, MTOR, NF1, NOTCH1, NPM1, NRAS, NTRK1, NUP98, PTPN1, PTPN11, RAD21, RUNX1, SALL4, SF3B1, SMC1A, SMC3, SRSF2, STAG2, SUZ12, TET2, TGM2, TP53, U2AF1, UMODL1, USB1, WASF3, WT1, ZRSR2
